Paper: PMC5689570
Gene lists read by software from the paper's tables and supplementary files (Rummagene). Names were converted to human gene symbols, whatever the organism studied; row order is not kept.

Column: oncotarget-08-84743-s004.xls-Sheet1-Unnamed_7
Caption: gene (chromosome X, 1537_1539delGAG, E513del) with 87% of allele fraction in the KTC1Res.1 cells (**Supplementary Table 3**)
Genes (22): ANKS1A, ATAD3B, BRCA1, CYP4F2, FAM186A, GOLGA6L2, HLA-DQB2, KMT2C, LILRB5, MAP2K3, MUC4, NKD2, NPIPB15, OBP2B, PLA2G4E, PRG4, RBM10, RPN2, RPTN, TCHH, TEKT4, UGT2B4

Column: oncotarget-08-84743-s006.xls-RBMX_nodes1-Supp_Table_5_Differentially_expressed_genes_in_BRAFV600E-PTC_versus_BRAFWT-PTC_TCGA_human_samples_interconnected_with_RBMX_gene
Caption: only RBMX gene was significantly co-expressed with 38 out of 1884 (2%) up-regulated genes (**Supplementary Table 5**)
Genes (37): ARMCX3, BAIAP3, BMAL1, CAMK2N1, CDK5RAP2, CLRN3, CRHR2, CYSLTR2, DTX4, EPPK1, ERBB3, GABRB2, GCNT4, GJB3, IGFBP5, IL1RAP, ITGB8, KCP, MET, NOD1, NRIP1, PALM, PDE5A, PLCD3, PLEKHA6, PLXNC1, PROS1, PTPRE, RBM10, RBMX, RSPO4, SEL1L3, SLIT2, SNAP25, SYTL5, TGFBR1, TRPC5

Column: oncotarget-08-84743-s007.xls-Sheet1-Suppl_Table_6_Cancer_genes_on_chromosome_5p; oncotarget-08-84743-s007.xls-Sheet1-Unnamed_7
Caption: gene regulatory network specifically with the cancer-associated genes located on chromosome 5p (33 genes) (**Supplementary Table 6)**
Genes (30): ADAMTS16, C7, CARD6, CDH12, CDH6, CEP72, CLPTM1L, CTNND2, DAB2, DAP, EXOC3, FASTKD3, GDNF, GHR, IRX2, LIFR, MTRR, PDCD6, PRKAA1, PRLR, RAD1, SEMA5A, SKP2, SLC45A2, SLC9A3, SRD5A1, TERT, TPPP, TRIP13, ZDHHC11

Column: oncotarget-08-84743-s008.xls-Sheet1-Suppl_Table_7_Cancer_genes_on_chromosome_5q; oncotarget-08-84743-s008.xls-Sheet1-Unnamed_7
Caption: genes located on chromosome 5p (33 genes) (Supplementary Table 6) and 5q (68 genes) (**Supplementary Table 7**)
Genes (63): ACSL6, AFF4, ANKHD1, APC, ARHGAP26, BNIP1, CDC25C, CDHR2, CDK7, CDO1, CDX1, CSF1R, CSF2, CSNK1A1, CTNNA1, CXXC5, DHFR, DUSP1, EBF1, EGR1, ENC1, ERCC8, FGFR4, FLT4, FNIP1, G3BP1, GEMIN5, HDAC3, HSPA4, IL3, IRF1, ITK, MAP3K1, MAPK9, MCC, MEF2C, MSH3, NKX2-5, NPM1, NR3C1, NSD1, PCDH1, PDGFRB, PIK3R1, PTTG1, RACK1, RAD17, RAD50, RANBP17, RASGRF2, RPS14, SEPTIN8, SKP1, SLC12A2, SLC26A2, SMAD5, SPINK1, SPINK7, SQSTM1, TCF7, TLX3, XRCC4, ZNF608

Column: oncotarget-08-84743-s005.xls-Sheet1-Unnamed_7
Caption: (Figure 3E), fluorescence in situ hybridization (FISH, Figure 3F), and exome sequencing (Supplementary Tables 2-**4**)
Genes (19): ATAD3A, CDC27, HLA-DOA, KCNJ12, KRTAP4-9, MADCAM1, MAGEC1, OR10H1, PCP4L1, PRB1, PRIM2, RBMX, ROCK1, RP1L1, TPSD1, TRPM5, USP6, WASHC2C, ZAN
